Source: Rummagene, which extracts columns of genes from supplementary tables. Genes are given as human symbols even where the study used another organism, and not in the table's order.

Genes (20): CCL2 CD40 CDK6 CXCL10 F3 FGFR1 IL12A IL12RB2 JUN KIT KRAS PRAME PTPRC STAT1 TGFBR2 TNF TP63 VASH2 VEGFA VEGFC
Column: ijms-19-01173.nxml--Gene_Symbol
Caption: of cell proliferation process category were significantly down-regulated in PTTG1-knockdown cells and listed in **Table 1**  Genes associated with the positive regulation of cell-proliferation process categories based on biological process Gene Ontology terms that are down-regulated in PTTG1-knockdown cellsCXCL10VEGFATNFTP63FGFR1CCL2F3STAT1IL12ACDK6KITPTPRCJUNCD40VEGFCPRAMEIL12RB2VASH2TGFBR2KRAS

Paper: PMC5979486
